Paper: PMC6813335
Source: Rummagene, which extracts columns of genes from supplementary tables. Genes are given as human symbols even where the study used another organism, and not in the table's order.

Column: 41419_2019_2050_MOESM2_ESM.docx-0-Gene; 41419_2019_2050_MOESM3_ESM.docx-0-Gene
Caption: 2000 (Invitrogen, USA). The sequences for shRNA and siRNA are listed in Supplementary Table **S1**  Supplementary Table S1
Genes (33): ALDOA ALDOB ALDOC BPGM ENO1 ENO2 ENO3 GALM GCK GOT1 GOT2 GPI HK2 HK3 LDHA LDHB LDHC PDK1 PFKFB1 PFKFB2 PFKFB3 PFKFB4 PFKL PFKP PGAM1 PGAM2 PGK1 PGK2 PGM1 PGM2 PGM3 PKLR PKM
